Source: Rummagene, which extracts columns of genes from supplementary tables. Genes are given as human symbols even where the study used another organism, and not in the table's order.

Genes (844): ABTB1, ACSS1, ACTL6B, ADAM12, ADAMTS15, ADD2, ADGRG6, ADGRG7, ADGRL1, ADIPOQ, ADM, ADPGK, AEBP2, AFMID, AGO1, AGO2, AGPS, AHI1, AHRR, AIG1, AKAP13, AKAP8, AKAP8L, AKAP9, ALDH3B2, ALG13, ALG9, ALK, ALKAL2, ALPP, AMIGO1, AMPD2, AMZ2, ANKMY2, ANKRD10, ANKRD11, AP1S2, AP3B1, AP3S1, APMAP, APOL3, ARF4, ARFGEF3, ARHGAP11A, ARHGAP11B, ARHGAP44, ARID4A, ARIH2, ARL6IP5, ARL8A, ARMC1, ARMC8, ARMCX5-GPRASP2, ARPC2, ARPP21, ARRDC3, ARSG, ASCC3, ASPH, ATG12, ATG16L1, ATG2A, ATL2, ATP11A, ATP5MF, ATP5MF-PTCD1, ATP6V0E1, ATP7B, ATXN1, ATXN7L2, B4GALT4, BAALC, BABAM2, BAGE, BAGE3, BAGE4, BAGE5, BANK1, BCAP29, BCOR, BICC1, BIRC5, BMP2K, BOK, BRD4, BTBD9, BTRC, C11orf96, C12orf43, C12orf56, C16orf54, C1RL, C1orf52, C20orf203, CA6, CACNA2D4, CACNB2, CACNG2, CACUL1, CACYBP, CAMK4, CAPSL, CAPZA1, CARD19, CARMIL1, CASK, CASP12, CATIP, CBR3, CBX5, CCDC142, CCDC171, CCDC50, CCDC7, CCDC73, CCL4, CCSAP, CD109, CD320, CD48, CD79A, CDC42EP3, CDH18, CDH2, CDK13, CDKAL1, CDKL1, CEACAM1, CEACAM8, CEBPZ, CELF2, CEP152, CEP162, CEP295, CEP63, CERKL, CERS2, CES2, CFAP206, CHD3, CHIC1, CHL1, CHLSN, CHN2, CHP2, CKAP2, CLCA4, CLDND1, CLIP2, CMYA5, CNOT10, CNOT2, CNTNAP2, COBLL1, COL14A1, COMT, COP1, CORO2B, COX10, COX20, CPB2, CPEB4, CPQ, CREB5, CRIPT, CRPPA, CRYM, CSF2RA, CSMD3, CSNK1D, CTNNA2, CTNND1, CTXN1, CUL9, CXCL17, CXXC4, CYB561D1, CYB5D2, CYP51A1, DAPK2, DBF4, DCAF8L2, DCTN1, DCTN2, DDN, DEMA1, DEPDC1, DHFR, DHRS13, DHX15, DIPK1B, DIRAS3, DLG5, DMXL1, DNAH17, DNAI4, DPH3, DRC4, DSEL, DUOX1, DUX4, DYNLL1, DYNLT5, DYRK2, EBF3, ECHDC1, EEF1A1, EEF1E1, EEIG1, EFCAB5, EFCAB7, EFHD1, EFNA5, EGFLAM, EHD4, EHMT1, EIF2B1, EIF4A2, ELAPOR2, ELF1, ELOA, ELOB, ELOVL4, EMC3, EMILIN1, EML4, EMSY, ENO1, ENOPH1, ENTHD1, ENTPD2, ENY2, EPB41L4A, EPDR1, EPG5, ERC1, ERG, ESD, ESF1, EYA4, FAM110B, FAM178B, FAM222A, FAM53B, FAM53C, FAM78B, FAM89A, FARP1, FBXL18, FBXO5, FBXO7, FGD4, FGD6, FGF13, FGF14, FGFR1, FHOD1, FIGNL1, FILIP1, FJX1, FLOT2, FLRT2, FNDC7, FOSL2, FOXO1, FOXP2, FSIP1, G3BP1, GAPDHS, GASK1B, GDNF, GFOD2, GGACT, GHRL, GKAP1, GLB1L3, GLRX5, GNAI3, GNAO1, GNAT2, GNG12, GOLGA4, GOLGA6L10, GOLGA6L9, GOSR2, GOT2, GPAT2, GPC6, GPR157, GPR35, GPR61, GSTA1, GSTM1, GSTM2, GSTM3, GSTM4, GSTM5, GSTT1, GYG2, H2AZ1, H2AZ2, H2BC9, H3-3B, HACE1, HAND2, HDAC2, HDAC4, HHATL, HIF1A, HIKESHI, HIVEP2, HLA-B, HLA-DQB1, HMGA2, HNRNPA1, HNRNPDL, HNRNPU, HOXA11, HOXA2, HOXA4, HOXC13, HOXC4, HOXC6, HOXD1, HS3ST5, HSDL1, HSDL2, HSPA14, HSPA5, IDI1, IDI2, IER3IP1, IFNAR2, IL10RB, IL21R, IL6ST, ILDR2, INPP5B, INSL5, INTS12, INTS15, IQSEC2, IRAG1, IRAK3, IRF2BP2, IRS1, ISL1, ITGA4, ITGB2, JARID2, JDP2, KCNE2, KCNG1, KCNJ2, KCNJ4, KCNJ9, KCNMB2, KCNQ1, KCNQ5, KDM4A, KHDC4, KHK, KIAA0825, KIAA1191, KIAA1958, KIF23, KIF27, KIF2B, KIZ, KLC1, KLHL1, KLHL29, KLHL8, KMT2C, KPNA3, KTI12, L1TD1, LAGE3, LDLRAD3, LEKR1, LIF, LIMS3, LIPE, LMCD1, LMNB1, LMX1A, LRCH1, LRIG1, LRRC32, LURAP1L, LYVE1, MACROH2A1, MAFK, MAGI2, MAGIX, MAP3K1, MAP3K14, MAPK1IP1L, MAPT, MARS2, MAST2, MBNL1, MBNL2, MCTP1, MDM2, MELTF, METTL18, MFNG, MIA3, MIER1, MIS18A, MLIP, MMP23B, MNX1, MPC1, MPPED2, MRPS2, MRPS31, MRRF, MSANTD2, MSH2, MSL2, MTRF1L, MTUS1, MUC7, MYB, MYH15, MYSM1, MYT1L, NAPA, NAT8, NCEH1, NCR1, NDNF, NDP, NDRG4, NDUFA7, NDUFAF5, NDUFB9, NECAP1, NFE2L2, NINL, NLGN1, NME1-NME2, NME2, NMT2, NOD1, NPAS2, NR6A1, NRIP1, NRP2, NT5C2, NTM, NUP214, NUTM2A, OGA, OGFOD1, OSER1, OSGEPL1, P2RY11, P4HA1, PAN3, PANK2, PAPSS1, PAQR5, PARP2, PAX2, PAXIP1, PBDC1, PBRM1, PBX3, PCDH9, PCNP, PDCD4, PDE2A, PDE4DIP, PEBP4, PEX1, PEX11B, PEX11G, PHC2, PHC3, PHF14, PHF21B, PHRF1, PICALM, PIEZO1, PIEZO2, PIGA, PJA2, PLB1, PLEKHA6, PLEKHG1, PLOD2, PLPP1, PLXNA4, PNKD, PNLIPRP3, POFUT2, POLA1, POMT1, POPDC3, POTEM, POU2F1, PPAN, PPAN-P2RY11, PPM1F, PPOX, PPP1R12A, PPP1R35, PPP1R9A, PPP2R2A, PPP2R5E, PRDM4, PRKAG1, PRKCE, PROSER2, PRPF38B, PRR15, PSMA3, PSMA5, PSMD14, PSMD6, PSMG4, PTBP2, PTDSS2, PTK7, PTPN14, PTPRG, PTPRN, PTPRT, PUF60, PUM1, PURA, PYM1, PYROXD1, QTMAN, RAB3GAP1, RAB5A, RABL2A, RABL3, RAC1, RALY, RALYL, RAMAC, RAP2C, RASA3, RASSF1, RBM15, RBM18, RBM5, RBM8A, RBPMS, RCAN1, RCC1, RCOR3, RECQL, REEP5, RFX3, RGMB, RGS6, RGS7, RHOB, RIMS4, RMP64, RNASEH2B, RNF130, RNF135, RNF139, RNF14, RNF141, ROBO1, RPGRIP1L, RPL34, RPP38, RPS17, RPS2, RPS9, RPSA, RRP7A, RSBN1L, RSRC1, RTCA, RTKN2, RUFY1, RUNX1, SACS, SAP30L, SAT1, SBF2, SCMH1, SCUBE1, SCUBE3, SDCBP2, SDK1, SEC14L1, SEL1L3, SERPING1, SERTAD2, SET, SETD6, SF1, SFPQ, SFTPD, SGIP1, SGO1, SGPP2, SH3BP5L, SH3D19, SH3RF3, SHROOM3, SIK2, SLA, SLC12A2, SLC16A6, SLC17A5, SLC18A2, SLC22A23, SLC25A25, SLC25A28, SLC25A4, SLC25A44, SLC25A5, SLC27A5, SLC2A5, SLC2A7, SLC31A1, SLC37A3, SLC38A2, SLC39A10, SLC3A2, SLC44A3, SLC45A4, SLC4A2, SLC4A3, SLC9A9, SLFN5, SLFNL1, SLIT3, SMAD1, SMAD3, SMARCA2, SMARCC1, SMIM11, SMIM43, SMURF1, SMYD3, SNX2, SOD1, SORCS3, SOX2, SPATA32, SPDEF, SPDYE1, SPIRE1, SPMIP7, SPPL2A, SPPL2C, SPTLC1, SRP9, SRRT, SRSF11, SSBP3, ST18, ST3GAL3, ST6GALNAC3, ST7, ST8SIA2, STAG2, STAM, STEAP1, STEAP2, STK4, STPG3, STUB1, STX3, STX7, STXBP5, STYXL1, SUPT16H, SV2B, SYK, SYN3, SYNE1, SYNPR, SYPL2, SYT14, TAF1, TAF3, TAFA2, TASOR2, TATDN1, TBC1D22A, TBL2, TCEANC, TCERG1L, TCF12, TCF7L2, TEF, TEKT4, TENM4, TES, TFDP2, TFEB, TG, TGFB2, TGOLN2, TGS1, THOC2, THRB, THUMPD2, TIAL1, TIMELESS, TIPIN, TK1, TLN2, TLR6, TLX1, TLX3, TM6SF1, TM9SF3, TMCC3, TMED3, TMED4, TMEM114, TMEM123, TMEM147, TMEM151A, TMEM164, TMEM167A, TMEM184B, TMEM41B, TMEM63B, TMPO, TNFRSF17, TNKS, TNPO1, TNXB, TOMM20L, TOP1, TOPBP1, TOR1AIP1, TOR1AIP2, TP63, TP73, TPCN2, TPT1, TRA2B, TRIM24, TRIP11, TRNAU1AP, TRPM3, TRPV6, TSBP1, TSLIG2, TSN, TSPAN1, TSPAN5, TSPAN9, TSPYL4, TSPYL5, TTC31, TTYH2, TUBA4A, TXLNB, TXNDC12, TYRP1, UBALD1, UBE2B, UBE2E2, UBE2K, UBXN10, UBXN2B, UGGT1, UHRF2, UNC13D, UNC45A, UPF3A, USH2A, USP12, USP19, USP21, USP22, USP32, USP48, UTP15, VBP1, VIM, VIPR1, VIPR2, VMP1, VPS52, VSTM4, VTI1B, WARS2, WDFY2, WDR37, WDR41, WDR44, WDR76, WHR1, WIPF2, WLS, WWC2, WWTR1, XPO5, ZBTB14, ZBTB33, ZDHHC9, ZEB1, ZEB2, ZFHX2, ZFHX3, ZFPM2, ZFYVE9, ZHX1, ZIC1, ZMIZ1, ZNF141, ZNF143, ZNF182, ZNF224, ZNF225, ZNF28, ZNF280D, ZNF320, ZNF365, ZNF415, ZNF468, ZNF493, ZNF518A, ZNF544, ZNF638, ZNF655, ZNF667, ZNF726, ZNF761, ZNF790, ZNF8, ZNF81, ZNF816-ZNF321P, ZNHIT2, ZNRF1, ZZEF1
Column: mmc3.xls-EV71_vs_Mock_up-Unnamed_20
Caption: Supplementary data 3Supplementary Table 3

Genes (485): ABCB5, ABCC5, ACBD6, ACSF3, ACSS3, ADAM22, ADAP2, ADAT2, ADCY10, ADGRG2, ADPGK, AFDN, AFF1, AIFM1, AKAP11, AKAP7, AKT2, ALG3, AMMECR1L, ANGPT1, ANKRD17, ANKRD37, AP3B2, ARF1, ARHGEF7, ARIH2, ASIC3, ASNS, ATAD2B, ATP9A, B4GALT6, BCAR3, BDNF, BLTP2, BOLA3, BORCS8, BORCS8-MEF2B, BRD7, BTRC, C16orf90, C1orf116, C4orf36, C6orf52, CA7, CACNA1G, CALN1, CARD14, CASP10, CASTOR2, CATSPER2, CCDC120, CCDC121, CCDC22, CCDC74A, CCT7, CDC14B, CEBPZ, CELF1, CEP120, CERKL, CFAP44, CFAP69, CFLAR, CHRAC1, CHST13, CLK1, CNTROB, COL1A1, COX10, COXFA4L2, CPEB1, CPNE1, CREBZF, CROCC, CTNNA3, CXorf49, CXorf49B, CYB561A3, CYB5D1, CYP21A2, DAW1, DERL1, DET1, DHDDS, DHRS13, DIABLO, DLG1, DNAH17, DNAH2, DNAL4, DOLK, DOP1B, DPP7, DRC11, DSTN, DTD1, DTYMK, DUSP6, ECD, ECE2, ECSIT, EDEM2, EDNRA, EFCAB13, EGR2, EHBP1, EIF3J, ELAVL2, ELK4, ELL, ELOA, ENOX1, ENOX2, EPHB1, EPHB2, ERBB4, ERC2, ERI3, FAM110B, FAM114A1, FAM120C, FAM149B1, FAM151B, FAM20A, FANK1, FAT3, FBLN2, FBN1, FBXL13, FDPS, FGD5, FKBP8, FLOT2, FMNL1, FOXK1, FRK, FRMD3, G6PC3, GABPB2, GALNT7, GARRE1, GAS6, GCFC2, GCLC, GCNT7, GDF15, GLG1, GLTPD2, GNB4, GON4L, GPATCH2, GPKOW, GPN1, GPR107, GPR132, GPR85, GRAMD1B, GSTM4, HAT1, HDAC9, HDHD5, HILPDA, HIRA, HLA-F, HOMER1, HOOK3, HORMAD2, HOXB5, HOXB6, HOXC10, HOXC4, HOXC6, HSD17B1, HSD17B14, HTR2C, IFRD1, ILRUN, IP6K2, IQCN, ISYNA1, JMJD4, JMY, JUND, KCNQ1, KCTD21, KDM5C, KDM8, KIAA1217, KIAA1671, KIF24, KIZ, KLHDC9, KLHL14, KLHL22, KXD1, LAIR1, LAMA2, LDHA, LIMS1, LIN7A, LIN7C, LIPI, LMAN2L, LPP, LRBA, LRP8, LRRC25, LSM4, LYST, MACROD2, MAGEA8, MAGEA9, MAGEA9B, MAGI2, MAGIX, MANBA, MATR3, MAZ, MBOAT1, MBTPS1, MCHR2, MCPH1, MDM4, MED4, MEF2B, MELTF, METTL15, MICAL2, MINK1, MLF2, MLH1, MMAA, MMACHC, MMP25, MMS22L, MOBP, MPDU1, MRPL19, MYCBP2, MYLK, MYO1E, MYO3B, MZT2A, N4BP2, NAV2, NBPF11, NCBP2, NCR2, NDST3, NEK3, NGF, NGRN, NHERF4, NKD1, NNT, NR2C2, NR3C1, NR4A3, NR6A1, NRG2, NRG3, NRP1, NTN4, NUDT5, NUP58, NYX, OCA2, OPCML, OSBPL6, OTUD6B, OXER1, PACSIN1, PAK1IP1, PALLD, PAPPA, PARD3, PARD3B, PASK, PAWR, PBX3, PCDH11X, PCDH17, PCDH7, PCDHGA1, PCDHGA10, PCDHGA11, PCDHGA12, PCDHGA2, PCDHGA3, PCDHGA4, PCDHGA5, PCDHGA6, PCDHGA7, PCDHGA8, PCDHGA9, PCDHGB1, PCDHGB2, PCDHGB3, PCDHGB4, PCDHGB5, PCDHGB6, PCDHGB7, PCDHGC3, PCDHGC4, PCDHGC5, PCSK7, PDCD6IP, PDE4C, PDGFC, PDIK1L, PDK2, PEBP4, PGAM1, PGAP2, PGPEP1, PHC2, PHIP, PHYHIPL, PIKFYVE, PLAAT2, PLCE1, PLD5, PLEK, PLEKHA4, PLP2, PLXNA4, PNISR, POLA1, POM121, POP4, PPARD, PPM1H, PPP1R9A, PPP2R1A, PPP2R2D, PPP2R5A, PRAC1, PRAF2, PRDM11, PRRC2B, PRRT2, PRSS38, PRXL2A, PSMD14, PTN, PTPRG, PTPRM, RAB34, RABGAP1L, RALGPS2, RARS2, RASSF4, RBBP8, RBM14, RBM14-RBM4, RBMX, RCBTB2, RCL1, RFXANK, RGPD1, RGPD2, RHPN1, RMP64, RNASEH1, RNF121, RNF170, ROBO2, ROR1, RPS10, RPS10-NUDT3, RPS7, RREB1, RTN4IP1, RUNDC3A, S1PR5, SCARB2, SCCPDH, SDK2, SEC61A2, SEMA6D, SEZ6L, SHC3, SHMT2, SIPA1L3, SLC12A2, SLC15A1, SLC24A2, SLC24A3, SLC25A13, SLC41A1, SLC44A3, SLC4A4, SMARCE1, SMG7, SNAP47, SNTG2, SOD2, SOX15, SPDEF, SPON2, SRSF1, SSBP4, SSX3, SSX4, SSX4B, SSX5, ST7, STIM2, SUN2, SUPT7L, TAF12, TANGO2, TEDC2, TIAL1, TIMM23, TIPARP, TMEM131, TMEM135, TMEM18, TMEM245, TMEM254, TMEM59, TMEM62, TMEM72, TMPRSS3, TNRC18, TNXB, TRAPPC1, TRIM52, TRPC5, TRPM1, TSC1, TSC22D2, TSHZ2, TSLIG3A, TSPEAR, TTC9, TUBB2A, UBE2Q1, UBE3A, UBFD1, UFM1, UFSP2, UMPS, USO1, VEGFC, VNN1, VPS13B, VWA5B2, WAC, WASHC1, WDR45, WDTC1, WFIKKN2, WFS1, WNT3A, WNT9A, WWC3, XKR4, XKR6, XPC, XPNPEP1, YJU2, YWHAE, ZBTB10, ZBTB37, ZCCHC7, ZEB2, ZFAND1, ZFAND2A, ZFHX2, ZFP91, ZMYM4, ZNF202, ZNF282, ZNF286A, ZNF287, ZNF326, ZNF449, ZNF589, ZNF670, ZNF710, ZNF747, ZNF81, ZSWIM8
Column: mmc3.xls-EV71_vs_Mock_down-Unnamed_20
Caption: Supplementary data 3Supplementary Table 3

Genes (125): ABCD3, ADAMTSL3, AGPAT4, ALOX15B, AMZ2, APOA1, ARSG, ASB6, ASMT, ASPHD2, ATP1A1, ATXN10, AURKA, BLZF1, BMP2, C1orf159, CAMKMT, CAMSAP2, CBY1, CCDC181, CDHR1, CDK18, CDS2, CHAF1B, COL6A1, CRYBB1, CSF2RA, CSGALNACT2, CST3, CSTF1, DMRTA1, DNAJC27, EEIG1, ELK4, EPB41, ETS2, EYA4, F3, FAM124A, FBXO7, FERMT3, FFAR1, FKBP2, FNDC1, FOXE3, FXYD3, GDA, GHITM, GPR137, GPR26, GYG2, HNMT, HNRNPF, IARS1, IGFN1, IL17A, KCNAB3, KRTAP10-12, KRTAP10-2, KRTAP10-9, LDLRAP1, LRRC47, LSP1, LSR, LSS, MAP3K4, MARCHF8, MARCKS, MCCD1, MCM3, MECR, MSH5, MX1, NPAS2, NRIP1, NTMT1, OTUD3, PARK7, PARVG, PCP4, PIAS3, PLA2G2E, PLEKHN1, PLG, PPIL4, PRAMEF12, PRKAR1B, PRR5-ARHGAP8, PRSS3, PTPRC, QKI, RABL2A, RGS3, RO60, RPL26, RTF2, SHISAL1, SLC16A2, SLC30A1, SLC45A1, SLC5A1, SLC67A1, SPOPL, SPTLC1, STIL, SULT1C3, SYT15, TAB2, TACR1, TM9SF2, TMCC2, TNN, TPP2, TRAPPC1, TXNIP, TXNRD2, UBE2R2, UPK3A, URM1, USF2, USP20, WASHC2C, XRN2, ZNF169, ZSCAN2
Column: mmc9.xls-EV71_vs_Mock-Unnamed_14
Caption: Supplementary data 9Supplementary Table 9

Genes (233): ABCC3, ABCD3, ABITRAM, ACSL4, ADAMTSL4, AEBP2, AHCYL1, AMOTL1, AMPD2, ANXA7, API5, APOL1, AQP8, ASXL1, ATG14, ATP1A1, ATP2A2, ATXN7L1, BAALC, BANF2, BCS1L, BMP2K, BRMS1, BUB1B, BZW2, C14orf180, CABLES1, CAMK2G, CAMSAP2, CANX, CASP4, CBY1, CCDC120, CD248, CD82, CDC42, CDC42EP3, CDCA2, CDIN1, CDK13, CEACAM18, CHCHD5, CMTM1, CMTM2, CMTM5, CNEP1R1, CNIH2, COL14A1, COPS7B, COPS8, CRHR1, CTNNAL1, CUX2, CXCL12, CXCR6, CYB561D1, CYP4F8, DARS2, DDX20, DIO1, DNASE1L3, DOCK9, DOK6, DPH6, DYM, ECM1, EID3, EOLA1, EPDR1, ETS2, F3, FAAH, FAM111A, FAM124A, FAM216A, FBLN2, FCRL2, FEV, FHIP2A, FNDC1, FUT6, FZD6, GALNT18, GBP1, GET1, GNAI3, GOLPH3L, GPER1, GPR176, GPR26, GRAMD2B, GSTM1, GSTM4, GSTZ1, GTPBP4, GUK1, H2AC11, H2AC12, H6PD, HNRNPA3, HOXC4, HOXC8, INF2, INSIG1, INTS1, INVS, ISLR, KCNB1, KL, KLF5, KRTAP5-7, KYAT3, LMCD1, LRRC69, LRRC8B, LUC7L3, MAFK, MAN2B2, MAPT, MARCKS, MBNL2, MED23, MEGF10, MGAT5B, MKS1, MNMIP1, MOB1B, MRFAP1, MYRF, NABP1, NBPF1, NCS1, NDST2, NEIL3, NGDN, NIF3L1, NLE1, NR4A3, NRG1, NUF2, NUP210, OXGR1, P2RY6, P3H1, PCP4, PDE4B, PDP1, PELI3, PML, POFUT4, POU6F2, PPP1R21, PQBP1, PRG4, PRP4K, PSMF1, PSRC1, PTP4A3, PTPN12, PTPRC, PUS3, RAB28, RALB, RASSF9, RB1, RBM15, RBM26, RBM33, RBM34, RBPMS, RCOR3, REM1, RETREG2, RIF1, RIN1, RPIA, RPL34, RPSA, SAMD15, SEPTIN7, SERPINI1, SGIP1, SHROOM3, SIGLEC6, SIRAL1, SLC12A2, SLC25A38, SLC30A1, SLC30A7, SLC35A2, SNAI2, SNAPC1, SNRPN, SNX1, SNX18, SOCS4, SPANXB1, SPATS2L, SPMIP3, SPMIP9, SPP1, STK26, STK40, SUMF1, SYDE1, SYT15, TAS2R40, TCF12, TCF7L2, TENT4B, TEX9, TFPI2, TMED3, TMEM135, TRIM7, TTC8, UFM1, USP20, USP9X, UTP14A, VPS37A, WDR25, XIRP1, XRCC5, ZBTB42, ZNF124, ZNF169, ZNF365, ZNF385A, ZNF430, ZSCAN2, ZSCAN20, ZYX
Column: mmc7.xls-EV71_vs_Mock-Unnamed_14
Caption: Supplementary data 7Supplementary Table 7

Paper: PMC7092842 (part 2 of 2)
